Paper: PMC8359049
Source: Rummagene, which extracts columns of genes from supplementary tables. Genes are given as human symbols even where the study used another organism, and not in the table's order.

Column: 12870_2021_3147_MOESM9_ESM.xlsx-TF-Unnamed_2; 12870_2021_3147_MOESM9_ESM.xlsx-TR-Unnamed_2; 12870_2021_3147_MOESM6_ESM.xlsx-hormone_metabolic_gene-Unnamed_2; 12870_2021_3147_MOESM6_ESM.xlsx-Hormone_signaling_gene-Unnamed_2
Caption: TF families as well as 1552 transcriptional regulators (TRs) from 25 TR families (Tables S**9**)  Additional file 9: Table S9. Transcription factors and regulators in P. sibiricum transcriptome
Genes (8): C5, C4A, C3, C9, C12orf57, C7, C2, C6
